Source: Rummagene, which extracts columns of genes from supplementary tables. Genes are given as human symbols even where the study used another organism, and not in the table's order.

Genes (1557): XYLT1, EMILIN2, FMNL3, CCDC69, ARL4C, PHLDB1, OSBPL1A, CYB5D2, BCAS1, ACP3, PPARG, DGCR6, FIGNL1, TAPBP, ZKSCAN5, PFDN1, WNT5B, ARL1, TXNRD2, RNF212, CPAMD8, RELT, HOMER3, ETS2, MYOZ2, CLINT1, KLF10, TNF, RPE65, CLASP2, CFAP91, SNX32, USE1, TMED8, ZNF704, BARX1, EXOC3, CD101, EPGN, CYB5R1, MRPL1, CCL3L1, UBR3, TOP1MT, LCN12, CCZ1, TIPIN, MPZL1, DRC9, DUSP3, FABP6, DNAJA1, CCDC88C, TRIM39, NOTCH1, LCTL, TSPAN15, HM13, KCTD4, GPD2, CFAP73, TRAF3, POTEB3, ICAM2, PHF20, H2BC9, RPAP3, KIR2DS4, FECH, CACNG1, WIPI2, ASAP2, RTN4, NUAK1, ELOVL6, CERT1, FOXN3, YIPF1, OLFM4, PPP1R17, ZNF398, SH3BGRL3, CMTM3, CSTA, STX7, ERN1, MPEG1, TNRC18, ADCY9, SSTR1, DIAPH2, PRKCB, PRDM8, XRCC5, PBX3, SMN1, DTHD1, FGD3, MPV17L, SERPINI2, KNDC1, DDX47, ARL17B, SSH1, GLT1D1, DDC, IER2, SEC22B, GTF2E2, GFI1, ZFAND5, SDF2L1, JMJD1C, SLC7A11, TTC3, RNF130, SLC25A39, CDYL2, HPS3, CD28, TNFRSF11A, THAP4, ATP13A5, SH3GL1, HMOX1, SH2D7, PRDM14, MTHFS, RNASEH2C, OTP, ARHGAP10, VILL, LMAN2, SLC6A7, SYT8, C10orf105, PDK1, DYNLT2, ST6GALNAC4, RNF24, C10orf95, RNF144B, CPLX2, SNX29, RAB33A, MEF2D, TRABD, AIFM2, WDFY4, EGLN3, LAMP3, TEX44, EBF1, SYMPK, CCR1, FXYD5, HBS1L, CA12, ACP5, SEC24D, RFT1, KCNJ2, SLAMF7, IQSEC1, SGSH, GCLC, RNF145, BPIFB1, DNMT1, SNAPC2, NEUROD4, CCL5, N4BP2, NOP53, SPECC1, UCP3, HHLA2, TMEM89, LMNB1, PEAK3, BCL6, ZC3H4, IGLL5, VAPB, CAMP, HNRNPC, ANKRD13A, HLA-DRB1, TASP1, NMNAT2, AP1S2, CDC42EP3, RBM14, RFTN1, TSHB, NTMT1, ZNF414, ARHGAP27, LTBP4, MBP, CCR7, MAIP1, SSTR4, EIF1, EZH2, MUCL1, HIVEP3, ATRN, KRT80, SEMA6B, SIGLEC5, HES1, R3HDM2, ADAM17, CASP9, WASHC2C, DOK2, TANK, ITPKC, ZNF24, FAM241A, SCRN1, ABCA7, MS4A7, PRLR, LY6K, MYH9, CKAP4, LPAR1, ANKRD33, MRTFA, CPLX3, TAAR6, MICB, KAT2B, SNX1, TNFSF18, MICAL2, GPR68, SLC37A2, ABHD17A, CLDN9, PDE4B, RPGRIP1, CCL2, ABR, ERO1B, CD83, LRTM2, DYM, H2BC12L, JAK1, UBAP1, ATXN1, PLCB4, YY1, APOBEC4, MAFB, NR2F2, FRMD3, PTGES, ATG16L1, AP1S3, NTM, CD248, BBX, RCVRN, ZNF396, SCAMP2, PI4K2B, PTP4A2, EIF5A, PGLYRP1, TSPYL5, ZNF395, MGST1, SIRAL2, FHAD1, SETDB2-PHF11, HLA-DRA, PIM3, TESC, CARD18, BPI, NPIPB6, TPD52, ZMYND8, TSC22D1, KIR2DL5A, STPG4, FCHSD2, PSTPIP2, PHOSPHO1, CUEDC1, ZP3, MAD1L1, VDR, ZNF687, SLC23A2, FOSL2, ST3GAL5, UBE2W, ALDH1A1, UNC13A, SEC31A, CCDC97, ENPEP, NAT16, CST9, CAMTA1, CAPZB, TCF7L2, CREBL2, CSK, GPAT3, SRGN, PSD3, NQO2, GRAMD1A, ASMTL, SLC36A1, CD47, CD36, FAM168A, FEZ2, AGAP5, KLF9, RPS27A, DPEP2NB, TLE4, IL12RB2, TBC1D24, TIPARP, USP48, NBN, XCR1, STX5, GTF2I, MXI1, PILRA, PRRC2A, CYREN, UBE2J1, DPYSL3, ACOT12, CTTNBP2, SLC25A12, HSD17B3, PLIN4, WNT11, ATP6V0D2, GALC, CEBPA, RGL1, SDHD, CRYL1, MEI1, FBXO42, INHBB, SFXN5, HEXD, TOLLIP, BATF3, GTF2B, IL36R, CAMKK1, SLC25A24, MICU1, RPIA, TBXAS1, RNASE1, ITGB8, RBSN, IKBKE, NTSR1, CREB1, SMYD2, CPQ, TFF3, PGPEP1, SLCO2B1, ATP1A1, DHRS9, TCN1, RASAL1, LYVE1, GOLGA7, VSNL1, GADD45G, CLIC6, SMAD2, B3GALNT1, CRISPLD2, TWF2, GRIN1, SCGN, ZNF331, SLC25A19, TXNIP, HTR7, NDUFB3, SEC22A, PMAIP1, RBPJ, RASSF5, AIFM1, EIF3C, POPDC2, FILIP1L, LDB1, EMP1, TMEM176B, NFATC2, GATAD2B, LYRM4, RNF135, FGF7, GRN, TLR8, TNFRSF1A, PLEKHM2, IFFO2, TAS2R40, ITGA4, CFLAR, XIAP, NLRC5, RAB38, SERTAD2, GMDS, ATG7, ZFAND3, LRP5, BLVRB, NFE2, GPIHBP1, GYG1, F2RL3, SEMA4C, CERS4, LHX4, TMSB4X, ROCK2, PRELID3B, MYO5C, PLCB1, RPS4Y2, NCOA2, SLC71A1, CYP4F3, PTPN1, NSUN7, TNPO2, PDGFB, JADE2, ADAMTS10, HMGB2, TCF12, HNF1B, CD200R1, BTNL8, LRRC25, GNA11, GAS7, RAB37, CD163, ADRB2, SPIN4, RAP1B, RTN1, AZI2, ACBD6, MEOX1, ZFYVE9, ATXN2L, COPS7B, IRF1, CD109, PIM2, LAMP5, SUPT4H1, NCF4, CD93, CTSL, ABCF2, RBMS2, CLEC7A, CXCL3, DGKE, GNB4, VAMP4, SLC16A13, PHAF1, AK2, DOCK2, ZFX, VAT1, DBI, DAGLA, SIRPA, NNMT, SLC51A, ZDHHC20, CDK5RAP2, AUH, SEPHS2, HDGF, IL1RN, NAV2, MLH1, CUX1, ZNF664, KIR2DL5B, CLEC10A, SLC7A7, SPINT3, TPPP3, TGM5, ECE1, USP13, CLIC4, RCC2, MRAS, TBC1D9B, AKR1C4, CD274, LRRC27, PDE8B, ITPR1, SPON2, SEMA4F, ECT2, FYCO1, ATP1B3, GALNTL5, CCDC125, GNA12, RGS12, TTC39A, PLEC, ARHGAP4, FOXQ1, ANKH, PRDM7, METAP1D, MCOLN2, STK32B, SETX, ADO, TNFRSF6B, NCOR2, S100A12, MAP1S, RIN3, CDC42SE1, ARSG, ICOSLG, HOXB4, GPR107, SRSF5, SPMIP2, SAMTOR, TBC1D9, ALOX15B, CWH43, SV2B, BET1, NARS2, TFDP1, CRYBA1, IPCEF1, AHRR, IL2RA, PLEKHF2, MTHFD2L, TGM3, CLMB, KIAA0930, MEAK7, THBS1, MN1, GALNT5, ADCY7, SLC1A2, STK24, FNDC3B, MAT2B, HAPSTR1, TEX46, EPM2AIP1, PPM1K, KIF5C, DNAJA4, NFATC4, SMOX, SIK1, HTRA3, MMP17, ZNF385A, ELF1, IL22, PTH2R, TMEM177, XRCC1, POLI, PRRC2C, MOGS, CKLF-CMTM1, CCDC197, SRI, SMG6, KCNIP2, LEPROTL1, DUSP12, CNDP2, HOXA5, BOLA3, EXT1, BCOR, PRPF38B, AIM2, SYF2, FUS, PARL, RXRA, UTY, RCSD1, FNDC1, FEM1C, AVPI1, PLIN2, TPD52L1, EPOR, MSANTD1, ABTB3, FGGY, TRIOBP, HAVCR2, ZNF540, PLCXD2, FNDC9, HGFAC, GOSR1, MPZL3, DGKD, ITM2C, MIER2, MLNR, ATP2C2, RAB44, PTGR2, PCGF5, SPIDR, POMT1, TNS4, RAB7B, CD9, CAMK2D, CDCA7L, KCNJ9, ABCD3, OAT, OSM, RETREG1, IRF5, PGS1, KBTBD8, HLA-B, RAD18, TNIK, CARS1, ZNF706, CXCL10, MCM6, NUTM2A, SOAT1, PTP4A3, SPIN1, ATR, IL1R2, ATF7IP, DUSP14, APBB2, SPNS2, STAB1, TLR7, P2RY6, DNAAF9, APBB3, GARIN4, CRKL, HIVEP1, CLEC4E, TLE3, APOA1, PLXDC2, PNMA1, TMCC1, ZFP36L2, HMGCL, ERV3-1, APMAP, MAP2K1, DLGAP1, COL18A1, ZCCHC2, NAA15, PHYKPL, CXCL5, INF2, RASGRF1, ROR2, NFIA, PDCD1, ACTN1, CCNE2, CLCN4, ADGRD1, CYTIP, CLCN7, RAP2B, TMEM120A, FCAMR, SERP1, POLR1F, EXOSC3, LIMD1, TOM1L2, PLCG1, H3-5, IQCN, ITGA8, AFF1, PYGB, THOC6, ARHGAP45, ID3, ALAS1, PIK3AP1, CHN2, SERPINB2, CEACAM6, PCSK6, TG, TGM6, BCL2L14, UGCG, FBXW7, TNIP2, LMNA, PRKAR1A, SYT17, ZMIZ1, RNF166, SLC16A10, WAS, URAD, SP100, GTF3C6, ATP6V1G1, EPB41L1, ZNF143, DPAGT1, DCDC2, OR52N2, TCAF2, MGAT5, SEPTIN9, ELF2, RNGTT, STAG2, SIPA1L1, CDC42EP4, ELMO1, CD80, FLYWCH1, GPR141, TOMM6, CD24, TCP11L1, MCFD2, TMEM61, RASGEF1B, TRIM55, OLIG2, IRS2, CXCL17, CNOT6L, SYT6, ABRACL, ARHGAP15, PTPRJ, RUNX2, ACOT2, DAO, HYDIN, UBE2D1, PPP6R3, HMOX2, FAHD2B, NFKBIZ, ZNF365, EHD1, MAP1LC3A, RPS6KC1, PCDHGC5, PI3, ABCC3, BDKRB2, EIF3H, CAST, MPND, NRG4, OPHN1, TIPE3, TAGAP, PALM2AKAP2, TUBB4B, GASK1A, NBPF8, SMARCD3, NAV1, BANP, CDK14, PREX1, CXCL6, MIEF1, NBPF9, ZNF775, MPP7, PLXNC1, TM9SF3, OGA, SCIN, HLA-A, ULK2, ITGA1, CD226, TLCD3A, LYZL2, CYYR1, PPARGC1B, SLC15A4, TMEM45A, CACNG6, CDC42SE2, S100Z, ZXDA, STEAP4, UIMC1, SPACA1, RHBDF2, MAP4K4, YWHAE, IFNW1, SLC35A5, WBP1, HDAC4, SEMA4B, UNC50, CALCRL, FAM193A, MGST2, MMP10, PLAAT2, TNFAIP6, IL10, SPRED1, LSR, DCP1A, MAP3K13, NFXL1, SCARB1, OVOL1, TNFSF4, RASSF3, BMP1, PTEN, TMOD3, WDR11, KCNA2, TMEM230, FEM1B, HIC1, ZCCHC4, CXCL2, OSGIN2, CCL4L2, DBNDD1, TP53BP1, IRAG1, MARCO, NGLY1, TTC5, PPIF, LRRC31, CD7, RPL35A, EIF3G, SOST, SP3, CCND2, MTURN, VPS37C, EIF4H, FAM50B, MAPKAPK3, FAM78A, SIGLEC14, ATRNL1, MDGA2, CCL1, FAH, SULT1E1, RUFY3, PCYOX1L, FBXW2, ERCC1, RGS10, FYB1, CSF1R, ZKSCAN4, ERICH2, MANBA, S100PBP, CRIM1, SMCO4, SERTAD1, RREB1, SMNDC1, PDLIM5, RMI2, PDE4D, DPM3, SLC9A4, ST18, SAXO6, STAU2, NTPCR, SMAD7, ZNF282, TNFAIP3, GPR6, PNMA8B, S100A2, CDC123, INPP4A, KCNA3, KCNJ16, ELK3, SGPP2, RIN2, PRDM1, STAT5B, MYO16, UBE2E1, FAM184A, DDB2, PDP1, CLEC6A, IGSF8, GFRA2, LGSN, STON2, GRAMD4, LMO2, RAD23A, SGMS1, FGFRL1, TMBIM4, MTIF3, LCLAT1, WNT1, CHPF2, FURIN, NPIPB9, PRUNE2, RXFP2, JDP2, KCNAB1, PIK3R1, HNRNPL, ASAH1, CNR2, IFI44L, ITGB7, SLCO3A1, TGFBR2, CDC42EP2, LCA5, DCP2, DEPTOR, SLC16A11, KL, CATSPERB, NT5DC4, MYOF, ERMP1, GFOD1, POMGNT2, MPHOSPH6, ATL2, MAF, LGALS3, IBA57, CXXC5, UQCC4, GPR157, TANGO6, PREP, PPP2R2A, HCAR1, SUFU, NAB2, SCG2, INPP5D, CAB39, ZNF726, RAPGEF2, SLC25A10, HTR1F, CCAR1, SIK3, CLEC4D, TRAF3IP2, ASAH2, NFE2L3, ANKRD33B, RCBTB2, FLRT2, KCMF1, AGAP4, KCNJ15, CHAMP1, ZNG1B, PRR16, TBC1D30, MAFA, GALNT11, LRIG2, CHLSN, PYGL, SH3TC1, PSMG1, ARID3A, IDO2, ARMH3, GPR171, MRPL15, ZNF469, THY1, MBNL1, KANK1, ARHGAP29, OTX1, GAPDH, GCNT1, NFKB1, SAMSN1, TRPT1, FBRSL1, RAB11FIP4, SDS, SNX10, MATK, P4HA1, BCL11A, LCOR, AGRN, UBB, EIF4G3, GPR137B, DCBLD1, FABP7, CEP295, IQCJ, ENG, ALPK1, LIPN, PLB1, NIBAN2, RAPGEF4, PLD1, CYP2R1, SCNN1A, MFNG, EFCAB5, C16orf95, SRSF11, ZC3H11B, ZC3H12C, CDKN1A, PRRG4, HIPK2, TMEM131, CELF6, FGF6, ACP6, DDIT4, TFAM, TMEM8B, PCDH8, SLC25A45, SLC45A4, ZNRF1, CDC7, GAD1, PCMTD1, SLC22A7, EDC3, RPL26L1, GNGT2, ETHE1, CEP85, IGF1, TFRC, DNAJC3, CIC, LCP1, GBP4, CD58, NOD1, SANBR, RAB8B, IL37, S1PR3, ANPEP, SEMA4A, ANO6, SYNJ2, CYP1A1, SPAG1, PNOC, DDX3Y, SLC16A7, GTPBP4, RHBDD2, ZMIZ2, LRGUK, HSPA9, CD180, CARD10, ALDH3B1, FAM9C, RGS14, NPLOC4, KLF7, TPM4, VCAN, CALHM6, CYRIA, SPEF2, TMEM131L, NXT1, SOD2, IL1R1, MCM7, PTPRH, RMC1, CALR, TBL1X, GSS, SSR3, EIF1B, PRKCE, TLR9, SNX27, FES, JAK2, CTTNBP2NL, TENT2, RFLNA, PRCP, RBBP6, IL18BP, CELF1, DIPK1A, C5AR2, TMOD2, PAG1, SNAI3, TACC1, IRAK3, SACK1C, SPTBN5, RB1CC1, SH3RF1, NR3C1, NRBF2, SLC39A10, ATG10, GPC4, SCGB1A1, PHOX2A, PLPP3, THADA, GNPNAT1, PLA2G4A, PSMB7, STARD4, P2RY13, RTF2, S1PR4, TMC1, ACBD4, CHRAC1, CCL20, ASB2, SECTM1, ZNF609, NCF2, CHST2, ATAD2B, ATP10B, GNG2, IL31RA, MAP3K7, SHF, KLF13, GALE, EFHC2, NEK6, MRPS31, NLRP12, CREB3L1, KCNAB2, DGUOK, PCBP3, HS6ST1, AFF3, SUSD1, LAMB4, FAM124A, DHX40, ETV6, HS3ST1, KBTBD7, SEMA4D, ZNF780A, MCTP1, ARL6, CASS4, CACNA2D2, RBM47, PNRC1, SVEP1, SPOCK1, SPRY2, OSBPL9, PRAM1, BMPR1B, GBP2, FUT7, STK32C, CYP27C1, HNRNPLL, CRACR2B, PUS10, SIN3B, ARG1, HUWE1, SESN1, KIT, TGFBI, IKZF1, FOXN2, DLST, MTHFD1L, MTSS1, NLRP3, ABCC4, KIF14, APOL3, BCL2, SMIM20, INHBA, IL20, PDC, SLC2A14, DUSP4, PALD1, TCN2, GALNT2, MITF, EDEM3, ATRX, CWC25, TMCC3, SMYD3, HINT1, FRMD7, SLC17A5, SLC8A1, RPS14, CMTM7, SSUH2, POU6F1, CXCL1, DYSF, POLE4, SRPK2, CTSD, PHACTR4, EIF1AY, SLC37A1, MGAT4A, MINPP1, MYLIP, MAGEB16, ADTRP, REPIN1, ADAP1, COL23A1, MYO1A, HDAC9, TAOK3, CBX7, RALBP1, ENPP2, OR10G7, RASA3, NEU4, CST3, N4BP1, EPSTI1, GABARAPL2, MFAP3L, GDF15, VGF, RPS6KA3, TFG, ZCCHC14, LHX9, NCEH1, DNAJC5B, FBXO9, INPP5A, PPP2R5C, DENND3, SLC38A1, PSEN2, RAB7A, GPR20, CDKAL1, KCNK5, FAM107B, RIBC2, ARPP19, CHRNA9, SLN, SAV1, PLEKHG3, UVRAG, LAD1, CDK6, HPCAL1, THSD7A, RGS20, BCAT1, LPAR6, PPP1R12B, NABP1, CD55, OXR1, SPINK14, JARID2, MYO18A, SLC9A9, HSD17B2, MMP25, FLOT2, ANKLE1, MEF2A, DRAM1, LPL, RGS1, PLEK, RAPGEF6, BLTP1, GBP3, UGGT1, CRISPLD1, SLC31A2, CALM3, DCLRE1A, SLC67A1, ZNF808, FUCA1, LYN, USP6NL, KCTD9, FCMR, SPRY1, SHB, INSIG1, VPS37B, IL32, MSH6, ZNF354A, PPID, TBL1XR1, GBP1, DEPDC7, IQGAP3, IARS1, LGMN, CCDC30, TLR4, MCM5, SFTPD, SDC2, CDH19, STK35, MAP3K8, FZD1, BCL3, KHDRBS1, ACTL7B, RAPGEF1, CLEC19A, ZC3H18, CYP1B1, CREB5, SIGIRR, NRP2, FOSB, FAM110A, GLRX2, RASSF2, CACUL1, MIA3, SLCO4A1, NMI, LTV1, MINDY4B, ZNF441, ARID5B, CCL24, STX3, ITGAE, ADPRH, SH3KBP1, TANC2, DNAH8, ITGA6, C4orf33, SORL1, RYBP, CLEC3B, DOCK4, MPRIP, GNAQ, ABO, BTN2A2, DENND5A, SIRPD, TMEM170B, REX1BD, THAP1, PRDM10, ODR4, PLAC8, NAIP, IL12A, CYP26B1, MAN2A2, LPIN2, CSGALNACT1, RNF152, IL22RA2, CRYGA, CXCL8, FLT1, SNN, GALNT12, ST14, ZEB1, NDUFA12, GPRC5C, PRCD, PLCXD1, PHLDA1, CTSZ, KCNJ11, EEIG2, XBP1, DEFB136, IGSF21, ZFY, PGA3, CPPED1, ZNF737, OR6S1, SELP, ZBTB38, AMMECR1L, SNRNP48, IL18, TTC9, LTF, NEUROG2, PIGR, PIWIL4, SLC1A4, ADORA2B, TRERF1, ADK, PIGA, GRPR, CSGALNACT2, CHST15, LYRM1, KLF2, FADD, TRIM2, DLX4, SCN2B, GPR88, NR6A1, USP36, BATF, EIF3J, RASGEF1C, NBPF15, IL19, AOAH, MRM1, ITPRID2, TNIP1, FCRLB, TM4SF18, LRRC36, ABL2, ZNF154, MEF2C, FBH1, NT5DC3, PFKFB3, TMEM150B, BCLAF1, LYPD3, H1-8, THBD, MROH1, CA8, S100A8, VTI1B, IRF2BPL, ST6GALNAC2, GPR160, PLA1A, MARCHF8, TNFRSF10A, MARVELD1, PLAT, ARL13B, CCL26
Column: 41375_2024_2511_MOESM3_ESM.csv--Gene_Name

Genes (347): KAT7, CDK17, SPRING1, CTSH, ZNF37A, SYS1, STOX2, LRTM2, UMODL1, LRP5, ELFN2, MKNK2, ASCC1, PTK7, PALLD, LTV1, SLC25A12, MAF, IHH, CD300LB, KIF4B, LTBP2, GSAP, RGS17, OSTF1, XPNPEP2, PLA2G5, SHROOM1, KCTD12, CYRIB, APOD, SMIM8, CCDC8, METRNL, VAMP4, DLGAP1, SDR39U1, ITGA10, CACNG6, CORO1C, PAK1, NRP1, LRRC30, RPS16, OIT3, PPP1R3G, SLC35F3, CYP1B1, C11orf87, RAB7B, LPIN3, IL18BP, HIC2, ZNF506, SORBS2, ECPAS, SLC16A14, TLK1, C7orf25, TFCP2L1, PRDM5, VCAN, TOB1, SACK1A, VWA3B, HLA-DQA2, RCVRN, ELOVL7, KATNB1, FOXD4L5, NACC2, ROCK2, UNC13C, SMURF2, HS6ST3, KIF26B, LYPD3, BCL11A, LY86, DLG5, AGXT2, KLF6, CHSY1, PIWIL4, TMEM266, WDR41, AGBL3, PLEKHM3, SCG2, INPP4A, AGPAT4, CHGB, HTR7, CLIC4, THUMPD1, COLEC12, VCL, UFM1, SRGAP2B, TMPRSS4, TBL1XR1, DCBLD1, DCT, TARBP1, CDCA7L, CDH5, HDX, FCMR, DLG2, ART3, RANBP17, RSU1, HNRNPD, NFASC, RAB10, ASXL2, MAFB, ZC3H4, OAZ3, EPS8L2, TANK, TRIM71, ZNF521, MGAT5, ZNF25, ABHD16B, ZKSCAN1, CRISPLD2, C7orf33, TTYH3, ADAMTS17, ATAD2B, NR2C1, MARCHF6, SETD3, STIMATE, F12, PARP15, CYP4X1, PRKCD, TVP23A, UGP2, IQCB1, MRC1, CFAP99, BMP4, CXCL17, ADSL, HMBOX1, SMG7, MICB, INPP5A, NCBP1, TEX28, STK32A, ZNF664, FAM124B, DCLK2, SLC29A3, GTF2I, INPP5D, BBS12, SFTPB, ZNF326, ZRSR2, FZD1, IL22RA2, MS4A5, KDM4C, NUDT16L1, SRGAP1, HCRTR1, ACOT7, ERGIC1, ZNG1B, PRR5L, C8B, NECTIN1, RNF213, OPN1LW, SETX, STK38, FARSB, PKD2L1, SPMIP3, MCFD2, RPS6KC1, CYYR1, TMEM242, HYAL2, DEAF1, TEX15, SLC31A2, FAM107B, ZNG1E, COLQ, BACH2, CCDC83, METTL13, HIPK2, IFNLR1, FHIT, COX7A2L, TIAM2, LMX1B, ACTR3C, PSAT1, BCL2L14, EPOP, FASN, AMZ1, LRFN5, NEURL4, SPATA31E1, MYLIP, PTBP2, ZFHX3, CUEDC1, ARHGEF28, NCOR2, PWWP2B, USP49, MED30, RNF152, FNDC9, RGMA, YWHAQ, OLFM4, MAD1L1, LY6K, CDS2, RIMS2, CCDC149, LDLRAD4, CCDC192, RAB40AL, TMED10, ATP5PO, L1TD1, KLF2, SLC37A1, APBB2, SLC44A2, NUTM2B, CXCR4, LYG2, COMTD1, GGA3, PRPF40A, GPR6, HIC1, CD24, C3orf62, CDK5RAP3, AQP2, WASHC2C, PRKAG2, KCNG2, GAS7, CDC42SE2, SLC46A3, PDCD6IP, PIK3R5, RTN4, SIT1, UNC13D, SLC7A10, NID1, WWC3, ZNF562, KIAA1217, C4orf33, ZDHHC7, MAP2K5, TBXAS1, RHBDF2, IL7, MDGA1, GJA1, XYLT1, ABCA13, NHERF4, GHSR, RHBDD2, ZNF219, ABCB9, SCGN, DNLZ, CCDC126, TSEN2, RASA3, APC, MS4A4A, VPS54, BLK, C1orf56, FBXL4, INO80D, NBAS, IQSEC1, PNOC, RGS3, TPCN2, JPH2, CREBBP, ADAM22, ZNF18, POLR2B, SECISBP2, SCARF1, SH3BP4, ANPEP, NAA16, FBP2, NSUN5, PPIAL4G, SLX4IP, IL1R1, MRPS10, FAR1, GRIN2C, UCN, PRKACG, ALCAM, SUB1, NHS, TRPS1, SEPTIN9, HPGD, GAB4, PRPSAP2, CAB39, CSNK1D, AP2A2, SGCD, GFI1, TAGLN, NCR1, HEYL, CREBRF, CARTPT, RB1CC1, CCND2, SMAD6, DCAF5, CFAP92, UBXN2B
Column: 41375_2024_2511_MOESM4_ESM.csv--Nearest_Ensembl

Genes (350): SETX, C8B, PARP15, PRPF40A, IL18BP, PDCD6IP, MS4A5, VAMP4, SPATA31E1, SFTPB, SGCD, NCBP1, NUTM2B, TBL1XR1, ZNG1E, UBXN2B, MAP2K5, ZNF521, RNF213, MRPS10, AMZ1, SETD3, VCAN, SMIM8, CD24, C1orf56, TFCP2L1, PRKACG, UCN, PLA2G2C, HMBOX1, OAZ3, HPGD, FBXL4, MAD1L1, AP2A2, VCL, OIT3, CYYR1, UGP2, RPS6KC1, COLEC12, CCDC126, CORO1C, TSEN2, THUMPD1, SLC37A1, EPOP, RASA3, KAT7, MARCHF6, RGMA, CLIC4, F12, CDK17, PAK1, TEX28, SMURF2, IQSEC1, NEURL4, SHROOM1, ZNF25, MGAT5, LRTM2, SLC31A2, ZNF37A, ZNF506, SECISBP2, XYLT1, PWWP2B, RGS3, TMED10, PRDM5, GGA3, INPP5D, WWC3, PIK3R5, CAB39, SPRING1, FAM107B, KCTD12, CTSH, ROCK2, SMG7, SACK1A, POLR2B, IL1R1, SLC29A3, ZNF562, ATAD2B, HCRTR1, GHSR, YWHAQ, PKD2L1, CCDC8, ARHGEF28, C4orf33, SMAD6, GAB4, FARSB, CFAP92, ACOT7, CDC42SE2, SDR39U1, DLGAP1, BCL2L14, ELFN2, TAGLN, AGPAT4, CYP4X1, NSUN5, TLK1, CREBBP, MAF, STK32A, UNC13C, PRKCD, CACNG6, APBB2, HIPK2, PSAT1, ITGA10, CHSY1, DNLZ, RPS16, ZDHHC7, CSNK1D, INO80D, C3orf62, MCFD2, PTK7, CFAP99, METRNL, ASXL2, TVP23A, GJA1, ATP5PO, PLA2G5, NFASC, SLC7A10, TTYH3, CHGB, KIAA1217, STIMATE, ZNG1B, KIR2DL2, DCBLD1, UFM1, ADSL, ZNF18, ABCB9, TARBP1, BACH2, SRGAP2B, FASN, ART3, BLK, ZC3H4, MKNK2, SCG2, ABCA13, SH3BP4, CDS2, PRPSAP2, HNRNPD, DLG2, LTBP2, CCND2, TEX15, SCGN, ADAM22, SLC44A2, C11orf87, NCOR2, RHBDF2, KLF2, FBP2, OPN1LW, NACC2, VPS54, CD300LB, CDCA7L, TIAM2, LTV1, NRP1, MYLIP, HTR7, HDX, SLC46A3, RGS17, OSTF1, GFI1, INPP4A, ZNF664, GRIN2C, HEYL, CDK5RAP3, STOX2, MICB, ZNF326, ALCAM, SCARF1, KCNG2, FAR1, LRP5, CRISPLD2, PIWIL4, GTF2I, SIT1, XPNPEP2, LYG2, IHH, FAM124B, AGXT2, RANBP17, SPMIP3, LY6K, DCT, KLF6, METTL13, FHIT, STK38, TRPS1, FCMR, RAB10, NAA16, PALLD, TPCN2, WDR41, TOB1, CARTPT, TRIM71, MS4A4A, NECTIN1, BCL11A, PTBP2, CCDC192, AQP2, RHBDD2, ZRSR2, RSU1, USP49, SLC16A14, ABHD16B, CCDC83, TBXAS1, SORBS2, LRRC30, KIF26B, GSAP, TMPRSS4, RCVRN, IL22RA2, TMEM266, LRFN5, SUB1, BBS12, APOD, LYPD3, TMEM242, C7orf33, GAS7, MED30, ACTR3C, BMP4, FZD1, MDGA1, PRKAG2, RAB40AL, LMX1B, INPP5A, HYAL2, NUDT16L1, LY86, DEAF1, ZNF219, NHS, DLG5, LPIN3, UMODL1, KATNB1, EPS8L2, HLA-DQA2, AGBL3, CDH5, L1TD1, ELOVL7, DCLK2, PPIAL4G, ANPEP, PRR5L, SEPTIN9, ZKSCAN1, TANK, PLEKHM3, SLX4IP, RB1CC1, ADAMTS17, CYP1B1, GPR6, NHERF4, HS6ST3, HIC2, NID1, ECPAS, JPH2, RTN4, WASHC2C, SLC35F3, HIC1, IL7, PPP1R3G, NR2C1, OLFM4, FOXD4L5, ZFHX3, COX7A2L, NBAS, UNC13D, SRGAP1, ERGIC1, SLC25A12, CUEDC1, CCDC149, RNF152, FNDC9, CXCR4, CYRIB, APC, CXCL17, PNOC, KDM4C, MRC1, C7orf25, NCR1, COLQ, SYS1, MYH16, DCAF5, KIF4B, IQCB1, IFNLR1, RIMS2, CREBRF, COMTD1, LDLRAD4, RAB7B, VWA3B, ASCC1, MAFB
Column: 41375_2024_2511_MOESM4_ESM.csv--Gene_Name

Genes (784): MAPKBP1, MACF1, IWS1, POLR2A, KDM4B, MAP3K4, SURF1, NCOR2, HTRA3, INPP5D, TRANK1, CPT1A, LRP1, EMSY, SERTAD3, TBC1D8, AKR1C3, STRADA, CCDC88A, ICE1, SENP6, YLPM1, MAST3, CCL2, SNAPC4, ZNF316, ROCK2, FAM228B, MAST2, SERTAD1, KSR1, CEP290, POM121, POLR2M, RRM2, BEST1, CCDC71L, INTS3, THOC2, ARHGAP21, LONP2, GIGYF2, RAD54L2, MAVS, RGS16, MDN1, MPG, SIPA1L1, TAF1C, HOMER3, ZNF236, TNRC6C, ABR, EAF2, RPL31, PSMC5, GPX1, EFHB, HOXB3, DNASE2, NUMA1, WNK1, ARID1B, RPS26, ARRDC3, POLR2G, ZNF592, ADAMTS2, PRRC2C, TULP4, XRCC4, AP3D1, FBXL20, EP300, SLC16A10, LHFPL2, MAP3K14, ARID1A, HAVCR2, MEGF8, EP400, SCAF4, NR1H3, NEMF, TCEAL9, ATP6V0E1, RABAC1, KIF21B, KBTBD8, MFN1, ITSN2, TAGLN, DPM3, DCTN3, PIK3R5, NKTR, KCNG1, MLXIP, TENT5C, VAMP8, SUSD4, UPF2, AHSP, MPDU1, NPC2, S100A8, SDHD, SEC24B, ABHD17A, SIK2, MCM3AP, ERV3-1, MYL6, MED12, VSIG10L, MAFB, NUDT1, MINK1, PPFIA1, USP8, ALMS1, COX6B1, GSTO1, SCD, IFI27L1, TCF20, UBN2, NENF, TOP3A, RANBP10, SIL1, TAF1, SLC38A5, DIDO1, TM2D2, TUT4, HUWE1, RFXANK, DGKQ, TOP1MT, TMEM184B, SVIP, SMIM7, ABHD14A, MSMO1, PRDX5, STRADB, PTPRN2, CHCHD7, NUP205, ATXN1, NSD1, SYT17, LRRFIP1, FRYL, ABCC1, SCUBE1, ZFHX3, LARP4B, BDH2, ATP5MF, SMARCA4, PLAC8, GRK5, ZNF142, PPIH, S100A9, SPP1, IFI44, RNF181, ACIN1, CADM1, RPS3, MRPL40, DGCR6L, PHRF1, ATP6V1F, GOLGA2, MAD2L1, MRPL28, TNRC6A, C2CD2, POLR1A, RPS9, MYL12B, RNASE2, PKD2L1, SLCO3A1, DUSP23, NAA38, RRP1B, KTI12, IVNS1ABP, AREG, CROCC, OGDH, PPP1R12A, BRWD3, TIMM8B, KCTD21, GMFG, TIMM10, MPST, MYO15B, IFI44L, RPL27, COX7A2, POLR3GL, DYNC1H1, BCL9L, PRKCD, LGALS1, DNAH1, ATP5PF, SETD5, CDC42BPB, POU6F1, ZC3H13, RNF44, TANC2, TASOR2, USP54, SH2B3, SLC38A6, SNRPC, SF3A1, STAC3, SDC2, RBM25, IFTAP, GATAD2B, EIF4G1, BLTP1, NCOR1, PRR14L, DOCK5, NIPBL, CHD8, CLIP1, TRMT112, TMEM205, HNRNPH1, RAD51B, ARID2, SPRY2, MTCL2, SFT2D1, TMEM208, CYFIP2, MSH6, CKAP5, SYNE1, TMEM126A, CELA1, CLPP, ATP5PD, CCAR1, ARHGEF7, SDHB, RAB13, BICRAL, SPEN, UFC1, TMOD1, PHF3, DNAJB9, CIAO2A, SPG11, SLTM, SIPA1L3, CDKN2A, ANKRD11, GLA, ALAS2, ATXN2, DNAJC19, RPL35, LMAN2, DGKD, RPRD2, PRKDC, ZSWIM8, PLPP3, ITGAX, CDK5RAP2, SPN, NFKB2, CLU, ANKRD17, MZT2B, CDKN2AIP, PLA2G2C, TMT1B, LTF, POLR2L, TSC1, CINP, RPLP1, IQCN, AKNA, IGFBP7, UROD, STRIP1, SKI, COMMD10, ZNF8, NBPF1, CNTRL, ASCC3, USP9X, MTMR10, UBR5, SUGP2, DEFB1, TRIO, HERC1, GRK3, PRR12, DOP1A, USF3, TMEM255B, KAT6B, LIMD1, USP7, IFI27, CHCHD5, ANKRD12, GOLGA4, TULP2, H1-2, ARHGAP31, HBB, PLGRKT, TFPT, SLIRP, PRDM8, CYTL1, MTMR11, GGH, MED13L, AKAP13, GOLIM4, USP24, ANXA3, CHD2, NEURL1, ZNF669, CD63, NDUFB9, EEA1, LSM3, RHEB, RPS21, PPP6R3, ZC3H18, NFAT5, DAD1, CAMSAP1, MYDGF, BFAR, COPS9, CAMTA2, NSUN2, NAP1L5, GAPVD1, AIP, LSM7, CDK12, VPS13C, SIK3, IQSEC2, C1orf21, ATOX1, PCBD1, NOM1, ARHGEF11, PLEC, RNF4, SMIM20, CELF1, PDE6G, ARID3A, KLHDC7B, SON, ZNF335, EMC7, REV3L, RPS27L, PDCD11, ANKS1A, PCNT, RERE, HECTD1, TBCA, SDS, PRUNE2, SMC1A, KAT6A, RAPGEF1, NOTCH1, ANKRD52, ENPP2, RFC1, IQSEC1, CLIC1, RPS19BP1, NMRK1, TRIP11, GSE1, CIC, ITGB7, HBA2, UBAP2, DHX8, PDLIM1, MTX1, HOXB6, GYPC, CSF2RB, MIA3, BAZ2B, ZFC3H1, ADPRM, CHMP5, DBI, FCGR1A, METTL5, TRIM58, IL10, PSMD8, GATD1, SDE2, KDM2A, GADD45A, SDSL, MLLT11, LAPTM4B, ZBTB40, RMC1, LSM5, HOXB4, NIN, UBL5, SLC4A1, RAI1, GADD45GIP1, NFRKB, SETD1B, ATR, MYH9, ECE1, LYPD5, HECTD4, CEACAM19, HEATR6, UBR4, LAPTM4A, COA6, CENPW, SAP18, ZNF160, OR2B11, DSTYK, GPATCH8, SLX4, ABCC5, MDM4, HSPA1A, CA1, ANXA4, NXT1, NDUFA6, ZMYM3, RBM6, SLK, OASL, CD9, PROSER3, CREG1, NDUFAF8, PSMB3, AMER1, FCRLB, KCNMB4, BCOR, FN1, MON2, PAN2, POMP, AP1S1, ZNF512B, ISG15, CTSD, NUCB2, CD276, HTR7, LATS1, SVIL, NEUROG2, TMEM160, ZNF701, MYBBP1A, HCST, WDR74, ZNHIT1, NAT10, XYLT1, CUEDC2, MVD, HDDC2, TTLL3, NLRP1, CHERP, SEC16A, CREBBP, H2AZ2, BDP1, SLC2A5, RWDD1, CFLAR, ANAPC13, UBE2O, ADGRG3, CMBL, C1orf122, AP3S1, RNF152, NDUFB1, CEP350, ANKRD26, EGFL7, ASXL2, GIGYF1, PSMA7, S100A4, BPTF, SECISBP2L, GCHFR, MS4A4A, TMSB10, TMEM18, SELENOH, PWWP3A, NUP155, PKD1, SMARCA2, PPP1R13B, ABHD14B, SRA1, BAMBI, MIEN1, BRD3, SCCPDH, MYL6B, OR2W3, ARHGAP26, KMT2A, HCFC1, NCKAP5L, SNTA1, KPNA1, ARMCX1, AKR1A1, DDIT3, FLOT1, MPP7, RPL36, HSBP1L1, PTTG1, TXN, ETFB, ZMIZ2, EHBP1L1, KMT2C, MPHOSPH8, NDUFB7, BLTP3A, SETD2, PSMD9, PHACTR4, NAA16, GLUL, NICOL1, CBFA2T2, AQR, SETD1A, AIF1, CLIP2, NBPF12, ARL6IP1, BIRC5, TMEM131L, ZGLP1, CCR5, CSPP1, AFF1, CDKN3, IFI6, SMOX, MED21, DEPDC1B, ARID4A, DDX42, SNRPD2, PTGDR2, TNFAIP3, RRAS, NKG7, TPR, MCTS1, ATM, PRDX1, NCOA6, RBM14, MAU2, LSM2, SNX27, MYO9B, FNBP4, EMC4, BLVRB, FAM120A, MPRIP, ZNF273, ZNF445, NEURL4, GALNT14, LAMTOR4, HINT2, RCN3, NOP10, PTPN23, COMMD4, KMT2B, DDIT4, NOSIP, DNASE1, STK10, PSMG3, CBFA2T3, NHSL2, B3GALNT1, UTRN, EIF3A, PMVK, HSD3B7, ENSA, SRP14, VHL, H2AJ, HEATR5B, LY96, EMC9, LRCH3, BRD10, TCERG1, MGST1, WAC, INPP5B, C4orf33, RANBP2, FGGY, IFI27L2, BNIP1, ASAP1, BATF, PPIB, MYCBP2, GTF3C1, EHMT1, ANAPC11, MMP8, PELO, ARPC3, KMT2D, SOCS1, SQOR, NFKB1, NBPF10, TRAK1, SPCS1, USP18, IFITM1, CAPG, CEP164, SRRM1, CTC1, ZNF275, STOM, ROMO1, PRRC2A, NDUFA2, CFH, HBD, PLCG2, SAFB2, SCP2, DYRK1B, ZNF638, SMARCC2, FUOM, RAP1GAP2, KNDC1, TNRC18, CACUL1, ZSWIM4, SERF2, MTOR, SPARC, AKAP9, GADD45G, GMPR, ANKRD42, IER2, TLDC2, PHF5A, INSR, UBAP2L, TPGS1, PEF1, TCEA3, FABP5, DICER1, SCAF11, TRAF1, GEMIN5, BAZ2A, ATG2A, SPIN4, ATRX, LY6E, SLC50A1, LRRK1, SH2D1B, C2CD2L, TOM1L2, ZNF609, ATP5IF1, TSHZ3, NDUFAF6, MFGE8, CCR1, TRIM33, PLCB2, CCDC88C, ZNF710, AHNAK, CDT1, MS4A3, GBF1, SLC35D2, TNRC6B, RNF139, SCAND1, DIP2A, GOLGB1, ZNF627, CFD, UQCC5, CKS2, CH25H, RMI2, POLG, NEU1, SLC2A1, TRRAP, GCC2, ARHGAP32, SUSD6, ACKR3, ZC3H6, MLLT1, NHSL1, SFSWAP, MYO9A, DOT1L, RPS20, GSTK1, SRRM2, GTF2B, SZT2, BOD1L1, PHLDA3, IFI35
Column: 41375_2024_2511_MOESM5_ESM.csv--gene_id

Genes (787): PTPRN2, ARHGAP21, PMVK, SFSWAP, SH2D1B, CBFA2T3, EP400, TUT4, SF3A1, MYO9A, IVNS1ABP, LRP1, KSR1, NAT10, CDKN2AIP, HECTD1, BDH2, ATXN1, RAI1, BRD10, ERV3-1, RNF44, CSPP1, MGST1, PCBD1, SVIP, MLLT11, DIDO1, BIRC5, AKR1C3, LSM3, MFGE8, EMC7, KIF21B, MS4A4A, NEU1, EP300, SPARC, RPS26, METTL5, USP9X, SNTA1, RMC1, CD63, TAF1, GGH, DOCK5, LATS1, FBXL20, NDUFB9, SLC38A5, DNASE1, YLPM1, ZNF142, XYLT1, MS4A3, GMFG, NUCB2, AREG, MPRIP, TCEAL9, SIPA1L3, IFI35, IFTAP, ANXA3, DHX8, BOD1L1, TNFAIP3, SENP6, GRK5, DICER1, STAC3, SNX27, MZT2B, PRR14L, AKAP9, TMEM131L, SRRM1, SEC16A, ALAS2, GSE1, PSMB3, MYDGF, PLA2G2C, MYL6B, SON, PHF5A, EMC9, GIGYF2, H2AJ, IGFBP7, AHSP, TULP4, NEMF, ATP6V1F, SDC2, RPS21, DSTYK, ECE1, SRP14, SDHB, POLR3GL, AMER1, DEFB1, BRWD3, PPP1R13B, MTCL2, SEC24B, CMBL, LRCH3, NDUFAF6, CPT1A, LRRFIP1, NHSL2, UROD, SLX4, MSH6, SUSD6, TMEM205, HINT2, NEURL1, SERTAD1, ARHGEF11, MTOR, CAMSAP1, OR2B11, BCL9L, TPGS1, NKG7, VSIG10L, SZT2, SDS, TMEM208, SLIRP, FUOM, TXN, MEGF8, COMMD10, GRK3, CCDC88C, MLXIP, OASL, SLC50A1, AP3S1, DUSP23, EMSY, ARHGAP26, MCM3AP, DDIT4, TLDC2, CHMP5, INPP5D, ARID2, SURF1, IL10, MON2, MPG, ZSWIM4, BAZ2B, NFKB2, NFAT5, BLTP3A, DCTN3, ZFHX3, TRANK1, TMEM160, ANKRD12, NENF, EIF3A, SMOX, GSTO1, GMPR, SCAF4, HFE, ITGAX, RPL31, IFI6, NHSL1, PLEC, MYL12B, EGFL7, CCDC71L, MED13L, KMT2A, IWS1, SQOR, PELO, TRMT112, SETD2, COA6, ISG15, NDUFAF8, INPP5B, CYTL1, KBTBD8, TNRC6B, DOT1L, IFI44L, HTRA3, CYFIP2, LAMTOR4, RCN3, BAZ2A, RGS16, TNRC6A, CD9, CADM1, MYO15B, ATG2A, POLR2G, SCAF11, ZNHIT1, WAC, AKAP13, ZMIZ2, NUP205, CTC1, CFH, CAPG, FCGR1A, HCST, NEURL4, ETFB, SFT2D1, PHF3, SCD, RPRD2, DIP2A, GADD45A, ZNF701, H2AZ2, SLC35D2, IQSEC1, ZC3H18, RPL35, PIK3R5, DPM3, USP18, ABR, CROCC, ROCK2, EAF2, SLC38A6, TMEM184B, SIK2, HOXB4, FLOT1, ANKRD11, POLR2M, SNRPC, GADD45G, TRRAP, GOLGA4, VHL, NOP10, MTMR11, ATP6V0E1, CIAO2A, ABHD14B, TOP3A, CCR1, CLPP, C2CD2, RAPGEF1, NBPF12, INSR, MTMR10, CIC, PSMA7, GIGYF1, USF3, MPHOSPH8, ATP5MF, TMEM126A, GADD45GIP1, IFITM1, LHFPL2, GOLIM4, TMEM255B, RBM14, SCAND1, TRIM33, TAF1C, S100A8, NUMA1, ALMS1, AKR1A1, KTI12, ZNF273, AIP, CENPW, IFI27, RERE, C1orf122, FN1, TNRC18, ZC3H6, CH25H, SUSD4, USP7, TRIP11, ARID3A, CDKN3, ZBTB40, DEPDC1B, HNRNPH1, CCR5, ZGLP1, DBI, NEUROG2, TCF20, MAU2, ATP5IF1, SOCS1, ARPC3, KCNG1, SPIN4, GAPVD1, KMT2D, USP54, NSD1, TM2D2, GBF1, NDUFB7, IQCN, RNF181, S100A4, ANKRD17, SPN, DNAJC19, DOP1A, VPS13C, MPP7, KDM4B, KLHDC7B, HOMER3, FNBP4, PLCG2, TBC1D8, HEATR5B, TFPT, NCOR2, SKI, BDP1, ANKRD52, TRAF1, RABAC1, MMP8, SCCPDH, NAA16, MAFB, BICRAL, NDUFA6, MYBBP1A, PHRF1, LAPTM4A, PRKCD, GCC2, UQCC5, LAPTM4B, PRR12, SPG11, NFRKB, ZNF335, ZNF638, SIL1, SRA1, B3GALNT1, EFHB, OR2W3, ANKRD42, ARHGAP32, SUGP2, SETD1A, SNRPD2, GLA, TRAK1, ATOX1, LY6E, ENSA, HSBP1L1, SNAPC4, MYH9, SPRY2, RFC1, COX6B1, CREG1, SAP18, BLTP1, NFKB1, IFI27L1, HBB, ARL6IP1, RMI2, RRP1B, LARP4B, NCKAP5L, FCRLB, RRM2, PHLDA3, CEP164, CHCHD5, CHCHD7, PEF1, ATR, ATRX, LONP2, PSMG3, DDX42, ZC3H13, RBM25, MAST2, PKD1, PDE6G, NOSIP, CTSD, RPL36, VAMP8, SMC1A, ABHD14A, HOXB6, DNASE2, RANBP10, POLR2A, RPS27L, SYNE1, UTRN, RAD54L2, ARHGAP31, STK10, BNIP1, ANAPC13, ZSWIM8, CLIP2, CACUL1, NBPF1, ZNF669, SMIM20, TASOR2, MRPL28, KMT2C, IQSEC2, CINP, MYL6, ZNF710, TCERG1, GALNT14, DYRK1B, PSMC5, POLR2L, TBCA, TCEA3, AQR, LRRK1, FAM228B, MAST3, SLC16A10, UBR5, NDUFB1, TANC2, LSM2, FAM120A, NPC2, MAP3K4, PLPP3, NIN, CFD, EEA1, BATF, BFAR, TULP2, MYO9B, CHD2, CREBBP, C2CD2L, LSM7, SVIL, DYNC1H1, SMARCA2, BCOR, TMOD1, RRAS, CBFA2T2, SECISBP2L, PPIH, AIF1, USP8, MSMO1, NAP1L5, LY96, ATP5PF, HAVCR2, PCNT, SLTM, GPATCH8, TSC1, NOM1, WDR74, GPX1, SPEN, RPS20, PSMD9, MPDU1, TMEM18, RBM6, C1orf21, KDM2A, MCTS1, ROMO1, NR1H3, GOLGB1, RPS3, SLC2A5, SERTAD3, ICE1, NIPBL, TOM1L2, RAB13, PPP6R3, ASXL2, AFF1, GSTK1, SDSL, PLAC8, BLVRB, ANKRD26, ATM, FABP5, HEATR6, RNF139, RAD51B, H1-2, MAVS, PTPN23, PRRC2B, ADPRM, POLR1A, WNK1, MACF1, POMP, ABCC5, ZNF445, DGKD, NMRK1, CDK12, CLIP1, PTTG1, TAGLN, SELENOH, MRPL40, PHACTR4, ARMCX1, UBAP2L, CD276, PTGDR2, ZNF512B, ITSN2, ACIN1, NDUFA2, TTLL3, CFLAR, HDDC2, SMIM7, PRRC2A, MYCBP2, SLC2A1, ABCC1, STRIP1, TSHZ3, LIMD1, SDE2, NLRP1, HSPA1A, FRYL, LTF, ANXA4, CEP350, GEMIN5, SRRM2, GTF3C1, KMT2B, RPL27, INTS3, STOM, PPP1R12A, ARID4A, CA1, SDHD, AKNA, SIPA1L1, TIMM10, EHMT1, CLU, STRADA, CEACAM19, ACKR3, MTX1, KPNA1, RNF152, ZNF236, CKS2, PRKDC, BPTF, ZFC3H1, DNAJB9, FGGY, CLIC1, TRIM58, S100A9, CNTRL, TOP1MT, LYPD5, BEST1, PROSER3, C4orf33, MED12, EIF4G1, CELF1, MFN1, REV3L, PRDM8, LGALS1, NOTCH1, TIMM8B, NXT1, TMT1B, UBAP2, MVD, HECTD4, CCDC88A, MDM4, KNDC1, NCOA6, HBA2, SCUBE1, ZNF592, SPP1, TNRC6C, SAFB2, CCAR1, KCNMB4, IFI44, PDCD11, ZNF609, HTR7, MICAL2, COPS9, GLUL, ARRDC3, LMAN2, OGDH, NCOR1, RPS9, NSUN2, GYPC, ZNF275, CSF2RB, GOLGA2, SPCS1, LSM5, NKTR, POU6F1, IFI27L2, CUEDC2, HBD, ZNF316, COMMD4, KAT6B, SMARCC2, PPFIA1, ENPP2, PAN2, MAD2L1, PKD2L1, SETD5, DAD1, GATD1, RNF4, NAA38, BAMBI, EHBP1L1, PDLIM1, RANBP2, THOC2, ANAPC11, ADAMTS2, HUWE1, MINK1, TRIO, POM121, RPLP1, MLLT1, SLK, SOD2, DGCR6L, SCP2, RPS19BP1, ASAP1, RHEB, UBR4, CAMTA2, SETD1B, KCTD21, SLCO3A1, CHD8, ZMYM3, MDN1, EMC4, CHERP, SERF2, UBE2O, CDT1, PLGRKT, RWDD1, PSMD8, MAPKBP1, KAT6A, PRDX5, CELA1, MAP3K14, HCFC1, HOXB3, ZNF160, ABHD17A, CDC42BPB, CDK5RAP2, CDKN2A, UPF2, GCHFR, CCL2, RFXANK, RNASE2, DGKQ, ZNF627, MIA3, AP1S1, STRADB, PPIB, SLC4A1, CEP290, NICOL1, UBL5, ZNF8, TPR, AP3D1, PRDX1, ATP5PD, GATAD2B, BRD3, ATXN2, POLG, PRRC2C, ARID1B, ITGB7, USP24, TMSB10, DDIT3, GTF2B, RAP1GAP2, UFC1, PRUNE2, CKAP5, SMARCA4, UBN2, AHNAK, MPST, ASCC3, XRCC4, SH2B3, HSD3B7, ADGRG3, NBPF10, NUDT1, MIEN1, DNAH1, COX7A2, SYT17, HERC1, PLCB2, ARID1A, SIK3, NUP155, ARHGEF7, TENT5C, MED21, IER2, ANKS1A
Column: 41375_2024_2511_MOESM5_ESM.csv--gene_name

Paper: PMC11879862 (part 2 of 2)
